Paper: PMC7402494
Source: Rummagene, which extracts columns of genes from supplementary tables. Genes are given as human symbols even where the study used another organism, and not in the table's order.

Column: pone.0236596.s005.docx-0-WVF_vs; pone.0236596.s007.docx-0-WVF_vs
Caption: neutrophil activation [27,28]. No correlation was found between the WVF and neutrophil receptor expression (**S1 Table**)  Correlation between neutrophil marker expression and white cell viability fraction.(DOCX)  Click here for additional data file
Genes (6): CD14, CEACAM8, CR1, FCGR1A, LAIR1, SELL
